Paper: PMC11923008
Source: Rummagene, which extracts columns of genes from supplementary tables. Genes are given as human symbols even where the study used another organism, and not in the table's order.

Column: 12328_2025_Article_2103.nxml-Table_1-Microsatellite_status_MSI-High
Genes (6): CIC CTCF EP300 FBXW7 KRAS MLH1

Column: 12328_2025_Article_2103.nxml-Table_1-Unnamed_3
Genes (7): JAK3 PBRM1 PIK3CA PTCH1 QKI RNF43 TP53
